Paper: PMC13803832
Source: Rummagene, which extracts columns of genes from supplementary tables. Genes are given as human symbols even where the study used another organism, and not in the table's order.

Column: v1.xml-Table_4-USSQ_Factors
Genes (5): ATP5PF F2 F3 F5 F7
